Paper: PMC5445594
Source: Rummagene, which extracts columns of genes from supplementary tables. Genes are given as human symbols even where the study used another organism, and not in the table's order.

Column: 41540_2017_11_MOESM5_ESM.xlsx-PARP_Sens_Sig-Table_S4_PARPi_sensitivity_signature
Caption: sensitivity data for the PARP inhibitors AZD2281 (olaparib) and AG014699 (rucaparib) shown in Table **S4**  Supplementary Table4
Genes (135): RNF186, PPRC1, ATP7A, NPBWR1, SFTA2, TSEN15, SCG3, FAIM2, ACVR1C, PPP1R3B, KLF8, IGSF11, HSD11B2, MB, ADCY2, SETBP1, BCAS1, IMPDH2, SOS2, CXCL17, WDR75, RPL36, KLK6, KCNQ1, GJB1, SCGN, SIRT2, DUSP18, DCAF5, MRPL42, NOP16, MTHFR, C9orf152, RNF2, RACK1, CAPN13, TSC22D3, RNF183, FAM216A, CHGA, ZNF880, EIF3M, CBFA2T2, PRUNE2, TMA16, MMEL1, EARS2, GEMIN4, DNAAF5, HAUS6, IRF4, TSEN2, FAM174B, TMEM86A, SNX10, TMEM61, THG1L, CAPN9, TTC3, MTHFD1L, NAA15, MAB21L4, IL12RB2, LYAR, ST6GALNAC1, KLK8, ADAM12, HSPA4, TCOF1, GEMIN5, ARLN, NUP160, NUP37, CALML5, MAFB, NAT10, SFXN1, DLL3, ECI2, BOLA3, MUC1, SH3GLB1, C1QBP, ATIC, ZBTB7C, PRMT3, LRRC31, PRKG2, BHLHE41, ELF5, NR0B2, SFXN4, VPS13D, RARS1, NELL1, C2CD4A, TNNI2, CATSPER1, MTX3, ESD, RIPK3, NPM3, GALNTL5, ERBB2, OSBPL2, RNASE1, SAAL1, MRPS27, CELF4, SEZ6, GPALPP1, TNFRSF10B, ALG8, MS4A7, CHMP4B, RIIAD1, CEACAM5, IDE, SSPN, KALRN, DDX21, GALNT17, ATP6V1E1, DBN1, CAPN8, WDTC1, ERLIN1, CLEC7A, NOC3L, SLC51A, CATSPERB, TMEM45B, DVL3, SLC44A4, FAF2

Column: 41540_2017_11_MOESM3_ESM.xlsx-Cisplatin_Sens_Sig-Table_S2_Cisplatin_sensitivity_signature
Caption: that there may be similar therapeutic vulnerabilities.22 The resulting 26 multigene expression signature (Table **S2**)  Supplementary Table2
Genes (26): HORMAD1, COL4A6, CASP3, SERPINB5, KRT17, PARP9, DUSP6, GAMT, MN1, COL6A1, ERCC1, ARHGEF18, RNASET2, MAL2, ETV4, EXOC6, ERBB2, PRR16, DSCC1, FOXO3, EVPL, ANKRD13A, RASD1, RIMOC1, ADAMTS15, SS18

Column: 41540_2017_11_MOESM2_ESM.xlsx-HER2i_Sens_Sig-Table_S1_HER2i_sensitivity_signature
Caption: lapatinib. Optimization resulted in a 32 gene expression signature for HER2 inhibitor (HER2i, Table **S1**)  Supplementary Table1
Genes (31): CDS1, TSPAN1, POSTN, GRHL2, SPINT2, CCDC88A, EPN3, FAM110C, LSR, ZEB1, C1orf116, EPCAM, ERBB3, ADGRF1, ESRP1, EMP3, ERBB2, TMEM158, ESRP2, ERP27, BLNK, ITGB6, FAM216A, MAL2, EFNA1, GRB7, MPZL2, SPINT1, ST14, GALNT3, RBM24
